Paper: PMC9685672 (part 1 of 4)
Source: Rummagene, which extracts columns of genes from supplementary tables. Genes are given as human symbols even where the study used another organism, and not in the table's order.

Column: Table_2.DOCX-0-Target_name
Caption: on the ABI QuantStudio™ 5 real-time PCR system. The primer sequences are described in **Supplementary Table 2**  Click here for additional data file
Genes (7): SIGLEC9, GAPDH, CSF2RB, CSF3R, CTSD, LRRC25, RASGRP4

Column: Table_8.XLSX-Sheet1-DEGs_GSE123342
Caption: > 0.5 and adjusted p-values < 0.05, were screened in GSE123342 and GSE97320, separately (**Supplementary Table 8**)  Click here for additional data file
Genes (521): SQOR, MPZL3, ST6GALNAC2, TBC1D14, MGRN1, SIGLEC9, ZDHHC18, PLAUR, TUT7, SLC49A4, ROCK1, TMEM140, RPL41, HSPA1A, MCTP2, SNX27, DOCK5, RAB31, G6PD, SDCBP, HK2, CASS4, H2AC15, BCL2A1, RNF144B, RNF19B, STAT3, SRPK1, NPIPA8, NFATC2, B4GALT5, MANSC1, ATP6V1B2, UBN1, RNF141, TMEM170B, PYGL, RAB5IF, LY96, SORL1, CR1, ZFYVE16, SLC71A2, NQO2, MKNK1, NUMB, LIPN, LMNB1, GK, CNEP1R1, ICAM3, AGTPBP1, TLR4, MBOAT7, IL1R1, FAR2, STX3, ERLIN1, DAAM2, SULT1B1, NPIPB11, NPIPA5, MTF1, CPT1A, VCPKMT, WDFY3, PSEN1, STK40, NUAK2, GOLGA8A, ACOX1, CKLF, NAMPT, WIPI1, PXK, STX11, H2BC18, ZNF516, EVI2A, CAMKK2, RAB3D, CLEC4D, MMP25, TOB1, PGM2, TMEM71, IRS2, PJA2, AHCTF1, ERN1, HLA-A, DENND3, SLC37A3, ITGAM, JUNB, AQP9, KIF1B, FOS, H2BC21, CD40LG, KLF7, ARHGAP19, MMP9, SORT1, HIF1A, ABTB1, PTEN, GABARAPL1, ATP6V1A, FHIP2A, ATP6V0E1, MAPK1, KIF13A, PPP1R15B, ASPH, TKT, P2RX1, ITPRIP, ANPEP, NPIPA3, CD93, C1RL, STXBP3, RASGRP4, REPS2, AZIN1, RFLNB, ADGRE2, CMTM1, LBR, CD46, HORMAD1, PLBD1, KCNJ2, TAGLN2, LIMK2, H2BC12, NPL, CXCR1, SLC11A1, CRISPLD2, UBXN2B, NRBF2, SLC8A1, CMTM2, NDST1, SIRPB1, IL13RA1, QPCT, CYP4F3, TLR1, CHSY1, RAB27A, TLR6, ZFP36, HCLS1, ST8SIA4, FGD4, ATP6V1C1, ZNF106, ALOX5AP, RLF, CSF3R, LRRC25, VSIR, TM6SF1, CHST11, IMPA2, ZNF33A, ELL, ARG1, HSDL2, SIRPB2, KIAA0232, AGFG1, PDK4, GRN, MAPK14, MYH9, ACSL4, PDZD8, TNFSF14, MCTP1, HSPA1B, SLCO3A1, TMX4, MAN2A2, LPCAT2, SLC31A2, C19orf38, NABP1, ORM1, ABHD5, TRIM25, IVNS1ABP, NCF2, HAL, RBM47, FNIP1, APOBEC3A, HAUS4, ARL11, CARD16, RPS11, VMP1, RALGAPA2, CAPRIN2, TP53INP1, GPR160, AGTRAP, SIRPD, LAMP2, CLEC12B, QSOX1, PADI2, FCN1, CDA, CSF2RA, SLC22A4, RASSF2, PADI4, SERPINB1, KREMEN1, CYB5R4, TNFRSF1B, PGS1, KCNE3, NLRC4, ZSWIM6, NLRP12, HMGB2, BCAT1, CTSD, PLXDC2, AGAP6, TLR2, NIBAN1, YBX1, RAB7A, C16orf54, SLC9A8, PRDM5, ACTN1, CEMIP2, IL6R, ALPL, PDK3, MEFV, LILRB2, SLC2A14, PILRA, TNPO3, STXBP5, CHST15, SIPA1L2, SPTLC2, APMAP, SAMSN1, C3orf62, BLTP3B, BEST1, LILRA2, USP3, SIGLEC14, MSRB1, SMAP2, RPL12, WAS, IGF1R, KIF27, C5AR2, MTMR3, CEACAM4, TNFSF13B, PPP1R3D, LRRK2, GOLGA8B, ALOX15, CPEB4, TMEM272, CYP4F2, IPMK, MAP3K3, PPP4R1, RPS19, SSH2, AP5B1, NFIL3, PSTPIP2, CD163, PELI2, ROPN1L, ABCA1, THBS1, IL1R2, RPS21, PIP4P2, TPST1, KLHL8, IGF2R, CYP27A1, STEAP4, KLF6, VNN2, FRAT2, HSP90AB1, KCNJ15, RALB, KIAA0825, ABHD2, MBOAT1, SLA, XPO6, F5, IFNGR1, PLEKHO2, RAC2, TSPAN2, FBXL5, SERINC3, KRT23, FPR2, SIPA1L1, CTBS, GLT1D1, BCL6, ZNF281, ASAH1, PLXNC1, SUPT4H1, APAF1, ADGRG3, WLS, DYSF, PREX1, ANXA3, BST1, SOD2, KCNE1, SLC2A3, TREML2, MXD1, MDM2, KLHL2, MTMR6, MEGF9, NFKBIA, RGS2, STK17B, TARP, RRAGD, SNN, FCAR, PELI1, CR1L, CST7, PDE3B, ERGIC1, IFRD1, APLP2, H2AC6, ADAM19, CXCR4, TLR8, LIN7A, RTN3, FBXL13, MPZL1, NFAM1, MOSPD2, VNN1, FRAT1, CPEB2, RRM2B, GPR174, CXCL16, MAP3K2, PARP4, TXN, ENTPD1, RGS18, LILRA5, DPY19L3, TANC2, TNFRSF1A, MOB3A, H3-3B, ALOX5, IL18RAP, ADGRE3, PGLYRP1, FKBP5, TPD52L2, BASP1, ECE1, FOSL2, SLCO4C1, SYTL3, HYCC2, CPD, ORM2, ETS2, MTMR10, SYAP1, CLEC4E, EXOC8, IQGAP1, PCNX1, TMEM127, PTP4A1, CPQ, ZNF438, DOCK4, ATP11B, TNFSF8, CYP1B1, PER1, GPR27, SLC6A6, IRAK3, GPR18, CD55, PGD, ANKRD13A, DNAJC3, IL1RAP, TMEM185B, CACUL1, MSL3, MAP2K6, NT5C2, NPIPB3, SLC36A4, MYD88, SLC25A44, PARP15, CA4, SOS2, H4C15, UBE2D1, TREM1, LRP10, ELF2, GYG1, OSBPL2, IL18R1, ADAM9, GAB2, TMCC3, ZNF267, MME, LILRA3, RELL1, NEDD9, HLA-DQA1, SIRPA, RUBCNL, RILPL2, DUSP1, ECHDC3, SERINC1, TNFAIP6, SAP30, ANKRD22, CNTNAP3, DGAT2, AGO4, RBM23, CSF2RB, ACSL1, SEMA4A, PLPPR2, MGAM, ORAI2, SKAP2, PFKFB3, THEMIS2, CSGALNACT2, TUBA4A, CMTM6, SLC43A2, PFKFB4, TMCC1, BMX, RTF2, ITGAX, SOAT1, LSMEM1, MAST3, PFKFB2, SELPLG, RP2, SLC40A1, ST6GALNAC3, PTGS2, LAPTM5, IL17RA, TENM1, LMTK2, CFLAR, FPR1, EXOC6, GPR141, DAPK2, SLC22A15, ACSM3, TLE3, MFN2, CNTNAP3B, GNS, C9orf72, AREL1, SLC26A8, RPS15A, GCA, ARSG, SH3GLB1, SBF2, RIT1, TECPR2, LRG1

Column: Table_8.XLSX-Sheet1-DEGs_GSE97320
Caption: > 0.5 and adjusted p-values < 0.05, were screened in GSE123342 and GSE97320, separately (**Supplementary Table 8**)  Click here for additional data file
Genes (1335): ICAM2, F10, SIRPA, GBP3, CENPL, NUFIP1, ZFP28, ZNHIT6, AP3D1, ATOSB, STPG3, BCL2L1, CSF2RB, FCGR2C, CHST11, RCC2, RPS6KB1, MDC1, NT5M, SLC2A3, GCA, OTUD7A, EVPL, ZFP14, SERPINB9, CEP135, ALMS1, MAZ, COL9A3, AKAP19, SLC25A37, TRAPPC13, MLF2, GDAP1L1, BTK, NTAN1, RNF181, RIOK3, CCR10, TBC1D14, CLEC4E, ZNF138, ENSA, AGBL5, ARRDC3, VPS4A, SMARCA2, TLR1, ANKRD26, FAM184A, ALG5, DNAJC16, RPP40, IGF2BP2, SNX25, PUM3, LTBP1, TIAM2, NCKAP5L, C1QC, TRIM58, GNB2, LY96, VTI1B, SLC15A4, TM2D1, YIPF3, UBE2H, SYS1, TIMM9, TCTN3, FGF17, BICDL1, STRIP1, BASP1, LDLRAD4, HMGN3, GDE1, CASP7, TRPV1, PCSK2, THNSL1, CA4, GPR160, RPIA, DBT, KLF9, ZYX, MSI2, SP140L, CUZD1, RAB39B, AFG3L2, GMPR, TSHZ3, RNF26, RASGRP4, ZCCHC18, PLCG1, ATP6V1B2, PNRC1, PTGS2, CHI3L1, MARCHF2, MMP9, FBXO7, NOTCH2NLA, CTDSPL, IL1R1, CTSD, TIMM17A, GCNT2, SLC25A30, CEBPB, SPIN3, PON3, CREB3L1, G0S2, CDK13, KRTAP19-3, CSF2RA, ZFP90, NRBF2, NAT9, PILRA, PPAT, PLCH2, CLPB, UBE2J1, CEP57, SLC24A4, HOXA7, EIF2AK1, PRDM15, NAMPT, UPF3A, GNAZ, RGS2, PRRC2C, SRSF2, ACER3, STEAP4, NFKBIL1, MBOAT7, CTU2, KRR1, MBD1, YPEL3, RUNDC3B, CPQ, ODR4, LIN7A, REV3L, ALG10B, C6orf136, WLS, SP5, CALM1, MBD3L2, SOCS5, LYRM1, LRRN3, GAP43, OGG1, GFUS, KIF3A, ZNF443, RSU1, TREML1, ABHD18, ZFYVE21, H2BC5, PAGE5, ABCB4, FAR2, ZNF814, AIRIM, TSR1, METTL4, QPCT, PELI2, TREM1, RAPGEF6, BEST4, RBM33, RAB5C, TMEM167A, PLAG1, ZC3H6, SEC14L4, IL1B, HSD17B11, DDX17, EIF3F, TPD52, HAUS2, ST8SIA1, LGALS12, SKAP2, MICU3, ADPRM, NOP58, LRRK2, SRRD, DTWD1, OFD1, IDNK, YES1, ERP27, PTCH1, VSIR, RPL14, DENND2D, APOBEC3G, TRMT9B, CCNT2, RYBP, ODC1, OCIAD2, MAP1LC3B, TST, NPAT, TAS2R40, HMBS, ATG14, RELCH, CYP4F3, IQCF2, MGAM, GLA, CLCN3, SLC38A5, SIGLEC9, NANOG, C17orf67, DAP, ATR, ZNF736, DZANK1, KRT23, FUT8, HCK, TFE3, PYGL, AHI1, RBM5, SLC22A4, ZNF418, TALDO1, ZNF85, NDUFV3, GABPA, SLPI, CREB5, SNX16, SIAH2, PDSS1, MRNIP, SNX17, SULT1B1, ZNF75A, ITGAE, HLA-DQB1, MICAL2, PRAG1, MORC2, JMY, FLOT2, BCL6, TJP1, SERPING1, HIGD1A, PDE3B, RNF149, SDR39U1, PLOD1, RRP15, GPAM, ATP10A, DOCK5, HAUS6, NFE2, UTP20, PPP1R3B, RPS7, GRIK4, SAMD13, NCF4, TFDP2, OTUD3, PCTP, ST7L, LATS1, DNAH2, CIZ1, ZSCAN16, CHORDC1, CD27, NATD1, PXYLP1, SUPT4H1, ANKRA2, IRAK1BP1, DAD1, ANP32A, SDSL, CTSB, RPS21, CXCL8, B4GALT5, TNS1, UBALD1, ZXDA, ZNF320, LRFN1, ZNF787, FERMT2, STX2, SLC26A11, S100A9, KLHL2, ACKR2, TSPAN32, RASGEF1B, CCDC183, URB2, CANT1, CDCA7L, PGLYRP1, PRMT2, ENOSF1, RPUSD4, PRR22, FKBP1B, TCEAL1, XK, REPS2, NLRP12, NSUN5, SLC25A44, RILP, P3H1, SNCA, SERPINA1, TM4SF5, KDM2B, RSKR, ZNF738, GPX1, RASSF2, PGGHG, TBC1D21, COPZ1, AP4S1, KRT79, ZNF766, ZNF124, OSBPL8, H3C8, FGD6, TNFAIP6, LGALS3, G6PD, HSPA6, IMPA2, TCF7, PAK1, CUL5, COTL1, ITPRIP, LITAF, DIS3, ZNF524, SLC11A1, CELF6, HGD, DOCK4, FCGR2B, TMEM71, S100P, KLHDC10, EPC1, KLHL11, ATOX1, POMC, KYNU, CA5B, GNA12, RBM43, SLC16A3, DCHS1, DGKD, CFAP68, ETS2, FECH, BMP2K, STK32B, PGLS, MARF1, GAS2L1, FASTKD1, SYNC, PCBP1, NKX1-1, ZC3H12D, ZDHHC22, FASTKD3, MOB3A, ELANE, PYHIN1, FFAR2, TSC22D4, CCDC127, VPS28, FGF3, TRMT10B, WDFY3, EFNA2, SOCS2, AGK, CXCR1, COPB1, PCDHB11, THEMIS2, UBXN2B, RNF19B, POLD4, LAT, ACTL10, FCGR3B, LAT2, SIRPB1, DNAJB2, CA2, ZNF557, ANKRD40, LRRC25, ZNF587, MTIF2, RNF24, ZNRF1, PADI4, ESYT1, ARPC5, SLC25A26, PMEPA1, HINT1, CASP2, CRTC2, CHID1, NT5DC4, CCNA2, CBFA2T2, RRP1B, LILRA2, SNX3, UBXN2A, YY1AP1, TASP1, POP1, PDCD7, LY9, F11R, ZNF337, PGD, RRAD, CSDC2, SLC66A2, GLT1D1, TXNDC16, GLB1, TNFRSF1A, ABCC8, FAM199X, CBR4, DIDO1, CMTM6, RAD23A, ATP5PO, NPIPA1, ATXN1L, RICTOR, SIGIRR, HYAL2, FAH, TADA3, CLEC10A, CENPK, FAM219B, MAP2K2, SLC46A3, BST1, CMTM2, PLAUR, RFX7, GDAP2, MPP1, CYRIA, EGLN1, EXOSC6, PSMA5, AMMECR1L, GOPC, GLMN, RALB, ADAM22, JAML, NPPC, OXTR, LYSMD4, RIMKLB, TLE3, RNH1, SH3BGR, PPM1J, ABCD3, ZNF57, GPR141, TRPS1, RIOK2, ZNF160, OTUD4, WIPI2, BCL3, MYCBP2, ATP6V0B, COX7C, IRS2, ZSCAN5A, RNASE2, MAP9, BAG1, MKRN1, MRI1, B4GALT3, NIBAN1, CYRIB, TAF3, THBD, ANPEP, SMARCAD1, ERCC1, CHPT1, ATP8B1, DUSP12, KCNE3, CEP290, EMID1, ATP6V0D1, SMCR8, NDUFAF6, IFI27, ARHGAP26, ZCCHC2, ZNF566, H2AC14, PTAR1, PROK2, ZDHHC17, BBS4, LYN, GPR22, ZMAT2, TMEM40, ADSL, FAM169A, ZNF300, TNNT1, MTMR3, COPS3, RSRP1, NFIL3, CHD6, FBXO46, AQP10, MAML2, PAPSS1, THADA, TIMP2, MSRB2, IL13RA1, S100A11, CXCL1, DMAC1, ZNF467, AKIRIN2, NINJ2, PSMD9, RPL15, SHE, UBASH3A, IPCEF1, DPYS, YBX3, TRAF5, SPI1, N4BP2L2, HP1BP3, FRAT2, TMEM134, UBXN6, THTPA, TMEM168, KIF13A, ACOT8, ODAD1, PRDX5, FBXL12, HAUS1, PCDHB13, TRMT11, IL1RN, TAF15, TLR8, AJM1, CYB5R4, LARP4, RPS8, PNRC2, MCCC2, RAB7A, ELOB, STMP1, ARID4A, KIFC3, RNF130, CDS2, RBL2, LENG1, TCHP, RHOB, CLN3, POMT1, SYNJ2BP, TYROBP, RIOX1, CD6, ZKSCAN8, RBM28, PPM1A, DPH6, HHEX, COX6C, ZBTB40, UQCC6, EEIG1, TANK, UNC5CL, SNF8, HOMER1, SLC26A2, TGM3, BMI1, CXCL16, MANSC1, SELENOH, SLC25A53, CD82, SCAND1, GSN, COQ6, XRN1, H1-2, ZNF701, HEMGN, ANXA2R, RPL3, ASMTL, FURIN, ATP2A2, ADAD2, SHISA5, CTNNA1, ABHD5, ACSL1, APPBP2, POLR2B, FTL, WDR45, TOLLIP, GRAP2, SLC6A16, PACSIN2, KCNJ4, MAP2K3, CFAP418, BTAF1, CPD, ADAMTSL5, OBSCN, PTPRK, VAMP1, TRIML2, GK3, NLN, IL18RAP, TASOR, SLC20A1, AIRE, PIGF, CKLF, SAFB2, SBF1, TPM1, ZNF514, PDZK1IP1, SPC24, FRAT1, SMIM13, PTPN18, GET3, BPI, LDHB, LMAN1, AK1, LTBP4, RMND5A, MTMR9, GATAD1, PAX5, ZNF585B, GPATCH2L, CCDC71L, SEC14L1, DSE, FES, RP2, IRF2BP2, ELOF1, CENATAC, PTP4A1, PIM3, ZNF717, AOAH, MCOLN1, RHOF, GPATCH2, ZNF22, DCAF10, GATA3, STX3, BORA, REG3G, TNKS2, ACKR3, SHISAL1, PHF11, NLRC5, AHNAK, DAPL1, PPARD, BLVRB, PHACTR4, PRDM4, SOX21, BACH2, ATP6V0C, FAM3B, PMS1, ARL6, FLACC1, TMTC3, ZNF260, MPHOSPH10, PRG4, TRAF3IP3, CXCR2, ALOX15, ALOX12B, GFI1B, PYROXD2, PI3, RNF187, VASP, PAQR8, RFX3, FPR2, TBCEL, MRPS22, S100A8, POC5, FAM135A, DNAJB4, E2F6, HBZ, FOXN2, AIF1, CDC42EP3, SCN5A, FBXL8, SMAD2, TSEN54, DARS2, PGAP1, PHB1, POLR2G, HBD, FAU, ZMYND15, FAM174A, TAF11, MGLL, RASGRP1, ARAP3, RALGAPB, SERF2, CR1L, ISLR2, PPP1R1B, MOSMO, PISD, ALPL, ORC6, NR3C2, WDR5B, KLK1, TMX3, PRKCI, ZMYND8, PTPRN2, PCGF5, DGAT2, SMU1, ADA2, NAPA, ZNF397, HBA2, NDUFA12, LIG1, ROGDI, H2BC3, HPSE2, COPE, RNF13, TTC14, TLR2, NFIA, UTP23, LGALS9, CCP110, SH3GLB1, SGTA, HTRA1, KLF16, WDR13, TECPR2, LYPD5, SELENOT, PAN3, ARSA, ZMAT1, SASS6, LNPEP, MREG, MACF1, SUPT7L, CYSTM1, GNA15, BIRC6, ARHGAP5, HCAR3, DPM2, NANS, KLHL3, TPSAB1, MARCHF8, SMAP2, PNMA3, BIRC3, MAF1, GUCD1, GBGT1, RASEF, MATCAP1, STAT4, SYNRG, MARCKS, TIGD7, NLRC3, LOC105371932, SLC39A14, TARBP1, ARG1, C2CD4B, MARCO, CD1E, UBA52, HSD17B14, ATP1A4, FIS1, TMEM220, ZBED11, MEGF9, B3GALT4, RBAK, NELL2, LCORL, UBE4A, SLC22A1, KANSL1L, SETDB1, SOD2, SH2D1B, LST1, BCL2A1, UBE2F, E2F5, AP2M1, RPS6KL1, CYP4F2, MMP25, CAPG, NDC1, FTO, TECTA, P4HB, UBE2D1, UBE2D3, CREBZF, POLR1D, LAMTOR4, B4GALNT4, MYO9B, GUK1, P2RY13, CPPED1, HSBP1, DPT, GEMIN2, WDR83OS, EPB42, TMEM204, ZNF275, PDGFA, GPR27, TMEM140, ZC3H8, TFDP1, ZNF280B, WWP2, DYRK1B, ZBED4, PXN, CKAP4, RANBP3, DLG4, PIGN, CEACAM3, HLTF, ARHGEF2, CARS1, TBC1D10C, DYNC1LI1, RANBP9, GPR108, RNF10, RBM47, PLEKHA4, SCAI, LYL1, POGLUT3, PIGX, USP25, GNB4, ASCC2, RRAGD, FZD6, AGAP4, TRPC1, STXBP2, MXD1, BPGM, NRCAM, UNC93B1, ELAPOR1, TM9SF2, H2AJ, AGBL3, RETREG2, TRMT61B, GADD45A, FOSL2, ZNF850, NPM1, EDEM1, CD164, SND1, CRACDL, TYMP, BCL2L13, RPF1, N4BP2, LIMA1, NADK, GPAT3, HRH2, CTBS, EEF1B2, RHOG, PECR, CLEC1B, H2BC12, NCF1, ARMC6, ZNF823, ANAPC5, SMTNL1, SYT5, DHFR, IFIT2, CASC3, MLH1, LILRA5, HBM, FBXO3, WDR82, ACKR1, NAPEPLD, PPIF, IGFBP2, ATOSA, DROSHA, ZNF500, SESN1, LTBR, ARSL, MXI1, TIPRL, ANKRD12, LCLAT1, RBX1, CD3D, COMMD6, ADRA1B, TFEB, ZNF571, MTUS1, RBBP7, ERVK3-1, SELENOW, ARHGEF3, ARL2BP, ADRM1, RAB3GAP1, DMTN, ZFP30, F2RL1, SCGB2B2, ERBB3, PSMF1, CEBPD, FUNDC2, TMEM45A, SNX7, KDSR, IFNA7, PXDC1, ADM, TUBB2A, ADIPOR1, FCGRT, GRINA, SHOC2, EYA3, PLXNC1, FCER1G, SLC25A39, TSPAN5, CAPRIN2, NUDCD1, NOL9, PABIR1, ZNF185, SIPA1L2, ZNF682, HACE1, FMNL1, ALDH8A1, EMC3, IL1R2, IFITM2, SELENBP1, SPATA3, ZBED5, GSG1L, MAU2, IFITM3, COX20, IL40, DND1, PPFIA1, HAL, PRDM2, C5AR1, MOB1A, RASGEF1C, KLF2, TENT5C, TBL1XR1, PODXL2, BTN3A1, YARS2, MCEMP1, AASDHPPT, USP10, LRRC69, TCF15, PLSCR1, TMEM150B, ZNF550, NPBWR1, ATOH1, SLC10A7, HSD17B7, MED7, PUM1, CSF3R, SLC45A1, RBM15, SLC25A5, CLU, BZW2, NPL, HBQ1, MSANTD2, ZNF558, CARM1, TRIM5, SH3RF3, ACOX1, VPS50, HNRNPA1, SCML4, CAMKK2, ARB2A, SRSF11, FAM171A2, CAPZA2, ZNF667, H2AC6, ZNF570, KCNJ15, KRT73, SACK1G, FOXO1, LAMP2, PRCP, CEP19, SINHCAF, CSGALNACT2, IFRD1, CDKN2D, C18orf54, NAP1L3, UBE2W, KCNJ2, ATF2, CAT, IL4R, ADGRG3, TSEN34, AGA, PET100, TBXAS1, DKC1, SFRP2, TMEM39A, FTH1, DOK3, SMCO4, PPT1, HDHD5, HLA-F, EIF3H, ANXA7, RNF141, FKBP2, ZNF414, TRIB1, TRIT1, ABLIM3, ATP5MC2, MTF1, TIMP1, COPS9, RXRA, TMEM9, ZNF507, CBR3, ITPR3, BACH1, MCOLN2, KLF1, LEF1, HLX, OPTN, PTGS1, TSG101, CFD, IQCB1, MFAP3, CLEC4D, PPM1K, GOLGA8N, DEDD, PCSK6, LRRC37A2, MYO5A, FCMR, MNMIP1, PLPP1, CCDC63, GFM1, B3GNT8, GPER1, FPR1, WDR83, BCO2, GORAB, SLC71A2, MSRB1, SLC15A3, WBP2, SQOR, ZNF37A, GPRIN3, PNKD, DDX10, GLUL, IL2RB, THOC1, SPINK4, TNFRSF25, EGFL7, MPND, MOCS2, TNIP1, CDA, TES, DLG1, SIGLEC5, DCAF12, NDUFB8, ZNF26, ZNF662, DNAJC21, ZNF780B, BSG, TMCC3, GNPNAT1, ARL5B, AQP9, CST3, NCF2, CD96, CHRDL2, MTMR1, CRISPLD2, UTRN, PLBD1, JDP2, SGSM2, MAP4K4, LARP1B, CREG1, MASTL, NGDN, MZT2B, RTL6, PRUNE1, MAP7D3, BID, TESC, FCGBP, TERT, ZNF112, NAPRT, VNN2, HYCC1, ATP6V1F, KAT6B, FKBP14, LCN2, GABARAP, MNDA, ITFG2, IFNAR1, GK, STMN3, ZNF776, ERP44, UBAC1, RLN2, IFT25, RTN3, EIF4EBP2, EXTL2, STK40, NINJ1, MED16, EML4, NOP53, POLR2L, OCLN, ENTPD4, TMEM88, DAPK2, TTC39B, RPL7A, EIF3L, CAPNS1, CD247, RNF151, BNIP3L, SYCP2, TRAPPC5, GMNN, SDCBP, CCNL2, C3, DUSP23, PHC3, PITPNA, AGMAT, NEDD9, ABCC3, TNNI1, UBALD2, SLC25A15, PCP2, PHF6, SLC40A1, CDC34, TYRO3, SUV39H2

Column: Table_7.XLSX-Sheet1-GS_0_25_and_MM_0_8
Caption: that were strongly correlated with Mϕ2, with MM > 0.8 and GS > 0.25 (**Supplementary Table 7**)  Click here for additional data file
Genes (478): PHF14, HS1BP3, TMEM175, PHYKPL, ATF7, MNT, SPINT1, RPS6KA4, ABR, FGR, AKT1, CUL3, SH3BP2, RARS2, USP47, AP3D1, LNPEP, NDST2, VPS50, PRIM2, UBA6, EPN1, SSH3, ZNF644, PDCD4, TMEM94, TTYH3, RASGRP4, ATOSA, NADK2, ZFAND6, TTC17, PLD3, PIP5K1C, AKAP9, VAC14, SMC6, DMTF1, SMC4, GALNS, POU2F2, USP33, XPA, ARID2, MAT2B, GNB2, TNFRSF1A, DDHD1, KSR1, UFL1, CD47, NBEAL2, ATP6V0C, C2CD2L, SRSF1, MAPK8, SMARCAD1, BIRC6, KLHL7, HNRNPR, CSPP1, RTTN, SCYL1, SBNO1, PLD2, NIPBL, ANGEL2, TNRC18, SLC29A3, MYO9A, MICU2, HDAC5, GOLGA4, DENND4C, KDM4B, KIFAP3, ANKAR, MBD6, COPE, TRMT2A, TRAPPC8, ZNF710, ZNF680, CLCN7, RFC1, TSC2, RIF1, HIBCH, IPO13, SENP6, KMT2B, MBOAT7, ZZZ3, ALDH3B1, CAPN1, DHX34, SH3GL1, ULK1, CLN3, CSF3R, NOL10, ZNF592, PSME4, ATOSB, RBCK1, PDS5A, PPP4C, CAMTA2, KLF16, ZNF385A, GMIP, BAP1, MFSD12, TMEM214, PRKAA1, HBP1, ZNF292, ZDHHC12, CES2, NUBPL, CDKAL1, CHID1, NR1H2, SLC9A1, SLC43A2, MBTD1, UTP15, MAP3K11, TOM1, UBR2, LRPPRC, SENP7, MAU2, CSK, TET3, TRIM33, PRP4K, ZNF646, CBFA2T3, MLLT1, ATP6V1H, RASA1, BTAF1, TTC7A, CCNT2, SEMA4B, TFE3, RINT1, CTSD, TLE3, USP34, PRMT2IP, CLPTM1, AGL, DENND4B, KDM4C, TCIRG1, LRP1, ST14, PPP3CB, CTDSP1, BCLAF1, ZDHHC17, STK11IP, CEP70, FOSL2, SLC12A2, CUX1, ARAF, SKIC3, BCL3, ATP11C, E2F4, ZNF524, DDA1, NOTCH1, INTS3, GLS, PNPLA6, CHERP, MINK1, ALG6, SLC4A2, ZC3H8, NCKAP5L, ANKRD49, NUP155, TM9SF3, RFX1, KLHDC1, KLHDC2, CCDC91, PISD, SPNS1, VRK1, EXOC7, FOXP4, CIDEB, ARID1A, NKTR, UNC13D, PRR14, ZFPL1, KIF20B, GAA, CRIPT, MED23, MIGA1, HM13, LRRC25, SHPRH, LMBRD2, MKLN1, ITGA5, TMEM127, PKM, N4BP2L2, GORASP1, WAS, EIF5B, SLC27A1, PRICKLE3, MMADHC, HCFC1, ARHGAP27, APEX2, ARHGDIA, SPI1, RPAP2, RAD50, SIRPA, STAG2, PI4KB, LRCH3, AIDA, MYCBP2, ARID4A, SLC35F5, TRMT13, TRAF7, COG6, DPP8, ST3GAL2, PRPF39, SIGLEC9, KLHL24, GDI1, PIBF1, CSF2RB, MAP1S, BAG6, TYK2, ABI1, RIPK3, GSK3A, NCOR2, ORAI3, DVL3, ZMIZ1, FURIN, TTC21B, BRAT1, FAM234A, SLC25A36, TRIM8, CIC, SMAD2, DHX36, DBT, IGIP, NOP58, DCUN1D4, TBL1XR1, CYTH4, PIEZO1, GRK2, SBNO2, IL6R, NFE2, RNPEPL1, ZNF33B, KCTD21, IL17RA, MICAL1, RELT, CYP20A1, FBXL4, IQSEC2, SNX14, ARAP1, ORC4, MIDN, G2E3, PIK3R2, KIAA0930, TPP1, FLII, ABCE1, USP35, INPPL1, FRA10AC1, TNPO1, DOT1L, RICTOR, DNM1L, ZNF383, CASP8, ATR, PDS5B, UBA5, CC2D1A, KDELR1, ACADVL, USP24, SETDB2, MFSD8, LTBR, ATM, VASP, NR2C1, APPBP2, BUB3, CEP83, ANKRD13D, HRH2, TRPM7, NFKB2, IFFO1, RNF123, RAD17, ZNF461, CEP290, SLC19A1, NCSTN, UBE3A, KPNA5, CARM1, PEX3, RIN3, OFD1, MIIP, PPP4R3B, ABCD1, SHISA5, MON2, RPP30, ATE1, CLASRP, ARHGEF11, MCOLN1, TMTC3, TBC1D32, ZMYM1, DDX49, RNASEH2B, ERO1B, HGS, PLPPR2, ZNF672, ZSWIM8, SMG9, NCOA7, TFEB, ATP13A2, ZNF746, NCF4, FHOD1, FLOT2, SH3BP1, NEMF, STRN4, QSOX1, PLEKHM2, PRAM1, GAK, DDHD2, NFIC, PITPNM1, MMS22L, RABGGTB, TNFAIP2, RXRA, GAS7, HLTF, IRAK4, MGRN1, GGA1, PLEKHM1, HPCAL1, ANKRD12, FNDC3A, CASD1, COLGALT1, KPNA3, ADAMTSL4, RHBDF2, RPE, MPHOSPH9, CD68, NCLN, ZNF33A, TOP2B, SIRT6, ICE2, HACE1, NGLY1, PLBD2, ZNF566, SMARCD3, PIK3CA, SAMD4B, UBR1, VAT1, ADAM15, KCNQ1, SLC26A6, USP37, AP1B1, OSCAR, FANCM, CAPN7, OARD1, GRINA, RAI1, UHRF2, TRMT11, CCDC22, STAT6, MAP4K5, EHBP1, IRF5, MALT1, USP45, USP9X, SLC12A9, TBC1D2, C19orf47, ARID3A, ZNF254, MAFG, ZNF146, G6PD, FRYL, PHF2, ARFGEF1, WRN, BLTP1, PTGES3, FMNL1, GLMN, CANT1, HBS1L, STAB1, SHKBP1, ZBTB45, AP5B1, EPC2, SECTM1, NUP54, ZNF43, DEF8, HDAC10, ZYX, KATNB1, ARRDC1, KDM6B, PLXND1, DENND4A, TPP2, CEBPB, HERC4, CROT, USP16, NFAM1, PXN, MED25, SLC4A7, NEK1

Column: Table_4.XLS-DEGs_top20-gene_id
Caption: down-regulated DEGs were displayed in Figure 2B, and the specific DEGs are shown in **Supplementary Table 4**  Click here for additional data file
Genes (40): ITGA4, CUEDC2, STAB1, FDXR, KAT2B, SMCHD1, ODF2L, TPP2, TNFRSF10D, RICTOR, AIDA, TBC1D2, LRPAP1, CDK17, CDK13, MFSD8, AQP9, ACADVL, FCN1, CD14, BLVRB, TBC1D32, GNA15, USP24, NKTR, DENND4A, SOCS3, EDA2R, ATM, BAX, KPNA5, ARAP2, MCEMP1, RASA2, ASGR2, TSPO, COMT, S100A9, CNOT6L, TRIM33
